Source: Rummagene, which extracts columns of genes from supplementary tables. Genes are given as human symbols even where the study used another organism, and not in the table's order.

Genes (5): SOD1 GAPDH TP53 BAX BCL2
Column: RA-015-D5RA02028J-s001.pdf-1-Unnamed_0

Paper: PMC12096281
